Paper: PMC9880316
Gene lists read by software from the paper's tables and supplementary files (Rummagene). Names were converted to human gene symbols, whatever the organism studied; row order is not kept.

Column: Table_1.docx-0-Gene
Caption: GnRH-R, AR, and the reference rat β-actin gene in the GenBank database, primers ( **Supplementary Table 1**)  Click here for additional data file
Genes (9): IL17A CD19 IL2 IL6 IL4 AR CD4 IL10 CD8A
